Paper: PMC400730
Source: Rummagene, which extracts columns of genes from supplementary tables. Genes are given as human symbols even where the study used another organism, and not in the table's order.

Column: 1471-2164-5-21-S1.xls-Table_2-Unnamed_2
Caption: are differentially expressed between the two groups, are indicated (see also Table 1 [see **Additional file 1**)  Additional File 1Gene expression differences between control and asthmatic subjects. Expression levels of different probe sets included in using Affymetrix HG-U95Av2 GeneChip in control and asthmatic pre- and post- corticotherapy (• two-fold change)  Click here for file
Genes (68): ALDH3A1, ALOX15, ARHGAP4, ARHGEF16, C1QB, C7, CCL21, CCL5, CD14, CD19, CD27, COL11A1, COL2A1, CORO1A, CPA3, CTSC, CTSG, CX3CR1, CXCL12, CYBA, CYBB, EMP3, FBLN1, FKBP8, FMOD, GAS1, GNB2, GPC3, GPX3, GSTA2, GZMA, HLA-DPB1, HLA-DQA1, HLA-DQB1, HLA-DRB4, IFI6, IGFBP6, IL2RB, IL7R, ITGB2, KLRC3, LDB1, LGALS7, MAF, MS4A1, MUC2, MUC5AC, NKG7, NOS2, PHLDA1, PIM2, PPP1R3C, PSMA6, PTPRC, RBP4, SERPINB2, SERPINB4, SFRP1, STAT5A, SYK, TCF21, TPSAB1, TRA, TRB, TRIM16, TSPAN8, TYROBP, ZSCAN21
